Paper: PMC11285224
Source: Rummagene, which extracts columns of genes from supplementary tables. Genes are given as human symbols even where the study used another organism, and not in the table's order.

Column: TEMI_A_2382237_SM8650.docx-1-Primer_name
Genes (5): GAPDH, GAK, AP2M1, HPRT1, AAK1
